Paper: PMC9745086
Gene lists read by software from the paper's tables and supplementary files (Rummagene). Names were converted to human gene symbols, whatever the organism studied; row order is not kept.

Column: Table_2.csv--var_names
Caption: and FRZB were larger than the other 7 genes ( Figure 6B ) ( **Supplementary Table 2**)  Gene coef  Click here for additional data file
Genes (9): FRZB TYROBP RERG NIBAN1 TGFBR3 TMEM47 IFI30 CCL3 CASQ2
